Gene lists read by software from the paper's tables and supplementary files (Rummagene). Names were converted to human gene symbols, whatever the organism studied; row order is not kept.

Genes (18): IL4, FOXP3, TNF, CCR7, CD4, IL2, IL5, CXCR3, NCAM1, CCR6, CXCR5, CD8A, CD19, CD40LG, IL13, FCGR3B, IL17A, CD14
Column: 41467_2026_77995_MOESM1_ESM.pdf-2-Specificity

Paper: PMC13714301
